Paper: PMC8232523
Source: Rummagene, which extracts columns of genes from supplementary tables. Genes are given as human symbols even where the study used another organism, and not in the table's order.

Column: fphar-12-665102.nxml--Gene_name
Caption: compounds and pathways (Figure 5). Detailed information about the hub targets is provided in **Table 2**  Potential targets of GQD on UCESR1EGFRLCKSRCKDRMMP2GSK3βPTGS2MMP9HSP90AA1ARABL1PARP1MTORMCL1RPSKB1PIK3CACDK4PPARGIL2MAPK14MAPK8PIK3R1JAK2MAPK2K1IGF1RMPORAC1MAPK1EP300CDC42F2SIRT1RELAAKT1TNFCASP3MDM2FYNNR3C1PTK2ERBB2BCL2L1STAT3ICAM1NFκBPTPN11SERPPINE1STAT6VEGFAMAPK3CXCR4STAT1HIF1AXIAPFGF2ATMTGFB1PRKCD
Genes (54): ABL1, AKT1, AR, ATM, BCL2L1, CASP3, CDC42, CDK4, CXCR4, EGFR, EP300, ERBB2, ESR1, F2, FGF2, FYN, HIF1A, HSP90AA1, ICAM1, IGF1R, IL2, JAK2, KDR, LCK, MAPK1, MAPK14, MAPK3, MAPK8, MCL1, MDM2, MMP2, MMP9, MPO, MTOR, NR3C1, PARP1, PIK3CA, PIK3R1, PPARG, PRKCD, PTGS2, PTK2, PTPN11, RAC1, RELA, SIRT1, SRC, STAT1, STAT3, STAT6, TGFB1, TNF, VEGFA, XIAP
